Source: Rummagene, which extracts columns of genes from supplementary tables. Genes are given as human symbols even where the study used another organism, and not in the table's order.

Genes (10): ABCB1 SHH PTCH1 GLI1 GLI2 SUFU PTCH2 GLI3 SMO FOLH1
Column: cells-09-01976.nxml--Unnamed_0
Caption: The primers for the ATP-binding cassette (ABC) transporter and the Hh pathway listed in **Table 1**  List of primer sequences18SABCB1PSMASHHSMOPTCH1PTCH2GLI1GLI2GLI3SUFUKIFCK1

Paper: PMC7563377
